Paper: PMC9470630
Gene lists read by software from the paper's tables and supplementary files (Rummagene). Names were converted to human gene symbols, whatever the organism studied; row order is not kept.

Column: 10528_2021_10175_MOESM2_ESM.docx-0-Upregulated_gene
Caption: Supplementary file2 (DOCX 27 kb)
Genes (39): LUM CHRNA1 OGN TRIM63 ISLR FNDC1 SHISA3 COL11A1 DAPL1 CRYBB1 CCDC80 PLN SCARA5 KLK10 WNT2 MUCL3 IGFN1 IL11 GDF2 TRARG1 CRTAC1 LRRC15 OMD CHIT1 NDNF HAND2 CCL21 C16orf89 CLEC1B COL10A1 STMN2 OMG DCN CR2 PLPP4 DES CCL19 PDPN TNNT3

Column: 10528_2021_10175_MOESM2_ESM.docx-0-Downregulated_gene
Caption: Supplementary file2 (DOCX 27 kb)
Genes (27): CYP1A1 CACNG4 MYH7B KLK4 NOTUM TAC3 RGSL1 RPL10L PNCK FGF17 PROK1 CTNNA2 RHBDL3 PAGE2B PGC DLX1 STRC FOXH1 PAGE4 REG4 VCX RASL10B PAGE1 CTSV CPNE6 RHBG TBX4

Column: 10528_2021_10175_MOESM2_ESM.docx-1-Downregulated_gene
Caption: Supplementary file2 (DOCX 27 kb)
Genes (35): ACTN2 CTNNA2 AXIN2 RASL10B UGT1A3 SPATA46 CYP2A13 KCNH6 LGR5 CYP3A4 B3GALT1 ABHD1 KCNU1 RGSL1 LRRC52 ACSL6 GLUL DRD1 SLC6A2 GRPR AVIL NKD1 C1QTNF3 SH3GL3 PCP4 TERB2 KLK4 PAGE4 RHBG FAM240C RHBDL3 SULT4A1 AQP6 ANKFN1 CNNM1
